Paper: PMC11566335
Source: Rummagene, which extracts columns of genes from supplementary tables. Genes are given as human symbols even where the study used another organism, and not in the table's order.

Column: main.nxml-Table_8-Period
Genes (16): BPNT2 IMPA1 INPP5D INPP5J ITPK1 MTMR6 PI4K2B PIK3C3 PIP4K2A PIP4K2B PIP5K1B PIP5K1C PLCD1 PLCG1 PRKCA SACM1L
